Source: Rummagene, which extracts columns of genes from supplementary tables. Genes are given as human symbols even where the study used another organism, and not in the table's order.

Genes (5): PHF5A, PTBP1, SRSF1, SRSF10, SRSF3
Column: cancers-14-04695.nxml--Gene
Caption: with five genes deregulated: PHD finger protein 5A (PHF5A), PTBP1, SRSF1, SRSF3, and SRSF10 (**Table 1**)  TKIs affect spliceosome gene expressionPHF5APTBP1SRSF1SRSF3SRSF10

Paper: PMC9563771
